Paper: PMC5738295
Gene lists read by software from the paper's tables and supplementary files (Rummagene). Names were converted to human gene symbols, whatever the organism studied; row order is not kept.

Column: v1.xml-Table_4-Label
Genes (284): AGT AGTR1 ALK AMBP APEX1 AR ARFIP1 ARFIP2 ASB2 ASS1 ASXL1 BCKDK BCL2 BCL3 BHLHE40 BICD1 BIRC5 BMX BRCA1 BTK CALM1 CAPN1 CAPNS1 CCND1 CCR2 CCR5 CD274 CD44 CD46 CDK9 CDKN1A CDKN1B CEBPB CEP120 CISH CORO1A CREBBP CRP CSF2RB CSF3R CTLA4 CTR9 CXCR4 DAPK3 DAXX DIRAS3 DNAJA3 DNMT1 ECH1 EGFR EGR1 EIF2AK2 ELAVL1 ELP2 EP300 EPHA5 EPOR ERBB2 ERBB3 ERBIN ESR1 FCGR1A FES FGFR1 FGFR2 FGG FGR FHL2 FLT1 FOS FYN G3BP1 GADD45GIP1 GBP1 GHR GNL3 GRB10 GRB2 GTF2I H3-4 H3C14 HBG1 HCK HDAC1 HDAC2 HDAC3 HES1 HES5 HGF HIF1A HIVEP1 HLA-A HNF1A HNRNPM HOXC11 HSP90AA1 HSP90AB1 HSPA8 HTR2A ICAM1 IFI16 IFITM3 IFNAR1 IFNG IFNGR1 IFNGR2 IGF1R IKBKB IKBKG IL10 IL12RB2 IL13 IL1B IL1RAP IL21 IL22RA1 IL2RA IL2RB IL2RG IL4 IL4R IL5 IL5RA IL6R IL6ST IL7R INSR IRAK1 IRF1 IRF9 IRS1 IVNS1ABP JAK1 JAK2 JAK3 JUN KAT5 KDM1A KDR KHDRBS1 KIT KPNA1 LAMB2 LEP LEPR LUC7L2 LYN MAP3K13 MAP3K5 MAP3K7 MAPK1 MAPK8 MAPK9 MCL1 MET MICB MORC4 MRPS31 MSH2 MTOR MUC1 MYC MYD88 MYOD1 NCK1 NCOA1 NDUFA13 NFKB1 NFKB2 NFKBIZ NIF3L1 NLK NMI NOS2 NPM1 NR3C1 NR4A1 OGDHL OPRM1 PCBD2 PDIA3 PELP1 PGR PIAS3 PIK3R1 PIM1 PIN1 PLCG1 PLCG2 PML PPIA PPP1CC PPP2R1B PRKCD PRKCG PRKCZ PRLR PRMT5 PSMG3 PTAFR PTK2 PTK2B PTMA PTN PTPA PTPN1 PTPN11 PTPN12 PTPN2 PTPN6 PTPRJ PUS7 RAC1 RACK1 RAF1 RB1 RBM8A RBMX REG1A RELA RET RPA2 RPL11 RPS9 RUNX2 SCAF11 SERPINA3 SETD7 SH2B1 SH2B2 SHC1 SIAH1 SIAH2 SIRPA SIRT1 SKP2 SMAD1 SMARCA4 SOCS1 SOCS3 SOCS4 SOCS7 SOX1 SP1 SPRY1 SRC SRI SRRT SS18L1 STAM STAM2 STAT1 STAT2 STAT3 STAT4 STAT5A STAT5B STAT6 SULT2A1 SUMO2 SUPT20H SYK TBC1D15 TBCD TEC TIRAP TNFRSF1A TRAF6 TRH TRIM28 TRIP10 TSHR TUB TWIST1 UBC VAV1 VEGFA VHL VIM VIP YES1 ZFHX3 ZFPM2 ZNRD2
